Paper: PMC9434921
Source: Rummagene, which extracts columns of genes from supplementary tables. Genes are given as human symbols even where the study used another organism, and not in the table's order.

Column: 12885_2022_10010_MOESM2_ESM.docx-0-Unnamed_0
Caption: the subgroup of HPV-dependent VSCC, high expression levels of the writers METTL3 (p = 0.0**1**)  Additional file 2
Genes (5): YTHDC1 METTL4 METTL3 METTL14 YTHDF2

Column: 12885_2022_Article_10010.nxml--Unnamed_0
Caption: Across the cohort of 1**2**  Summary of the analyzed m6A proteins as indicated and their correlation with overall survival (indicated as %alive) for the entire study cohort, HPV-independent, and HPV-dependent VSCC. The HPV-status was not available for 24 patients. Samples were grouped according to high and low expression based on the staining intensities. p-values for the group comparisons are based on log-rank tests (significance threshold p < 0.5). q-values are based on multiple hypotheses testing using the method of Benjamini and Hochberg with a significance threshold of q < 0.1ProteinsWriterMETTL3METTL4METTL14WTAPKIAA1429EraserFTOALKBH5ReaderHNRNPA2B1HNRNPCYTHDC1YTHDF1YTHDF2YTHDF3
Genes (13): METTL4 METTL3 YTHDF1 FTO WTAP HNRNPA2B1 VIRMA ALKBH5 HNRNPC YTHDF3 YTHDC1 METTL14 YTHDF2
